Source: Rummagene, which extracts columns of genes from supplementary tables. Genes are given as human symbols even where the study used another organism, and not in the table's order.

Genes (27): ACIN1, ARFGAP1, COPA, EIF4B, FLNB, GTSE1, HSPD1, LMNA, MARCKS, NCK1, NUP133, NUP35, NUP98, PSMA4, PXN, RANBP2, RPL18, SF3B1, SQSTM1, STAT5B, STMN1, THOC1, THOC2, UFD1, UPP1, WDR43, ZYX
Column: main.nxml--Gene_names
Caption: proteins were increased by PAKib and were involved in a distinctive pathway of KEGG (**Table 3**)  PAKib up-regulated phosphorylated proteins involved in KEGG pathwaysMARCKSNUP133NUP98RANBP2NUP35THOC2UFD1LLMNAPXNSTMN1HSPD1ARFGAP1ZYXSQSTM1RPL18UPP1WDR43GTSE1NCK1EIF4BCOPATHOC1FLNBPSMA4ACIN1SF3B1STAT5B

Genes (154): ACIN1, ADGRL2, AHCTF1, AHNAK, AKIRIN2, ANAPC1, ANKIB1, ANKLE2, ANLN, ARFGAP1, ARHGAP4, ARL6IP6, BEGAIN, BUB1, BUD13, CCDC88C, CDCA3, CENPF, CKAP2L, CLCC1, CLIP1, CNOT12, DHX29, DNMBP, EHD1, EIF2A, EIF4A3, EIF4B, ELFN2, FLNB, FRYL, FTSJ3, GAPVD1, GATAD2A, GLYR1, GRB10, GTSE1, H1-5, HDAC7, HMGA1, HMGCR, HNRNPA2B1, HNRNPLL, HSPD1, IGF2BP2, ILF3, INCENP, IRS1, JPT1, KDM2A, KIAA1671, KRTCAP2, LIMD1, LMNA, LMNB1, LMNB2, LRRFIP1, LUZP1, MAP1B, MAP3K20, MARCKS, MCMBP, MCRIP1, MDC1, MECP2, MELK, METAP2, MKI67, MORC2, MYO9B, NCK1, NELFE, NES, NFATC2IP, NHERF1, NOC2L, NOLC1, NOP2, NPM1, NUCKS1, NUCLEOLIN, NUMA1, NUP107, NUP133, NUP153, NUP35, NUP98, OCLN, PCDH7, PLCH2, POLR1G, PRCC, PRPF38B, PSMA4, PSMD2, PXN, RACGAP1, RAD9A, RANBP2, RAPGEF1, RASAL2, RBM7, REPIN1, RIF1, RNF169, RPL18, RSL1D1, SACK1H, SAFB2, SAMD4B, SF3B1, SFN, SLC16A1, SLX9, SMARCA5, SMC4, SMTN, SNRPC, SPAG5, SQSTM1, SRRT, SUGT1, SYVN1, TACC3, TBC1D15, THOC1, THOC2, TK1, TMPO, TMUB1, TNS3, TOP1, TOP2A, TOPBP1, TP53BP1, TPD52L2, TPRG1L, TPX2, TRIM28, TSSC4, UBAP2, UBAP2L, UFD1, UNG, USP8, VIM, VPS51, WDR43, WDR62, YBX2, ZCCHC17, ZFP36, ZNF787, ZYX
Column: mmc3.xlsx-Sheet1-Gene_names

Paper: PMC8724943
